Paper: PMC2654149
Source: Rummagene, which extracts columns of genes from supplementary tables. Genes are given as human symbols even where the study used another organism, and not in the table's order.

Column: pone.0004906.s006.xls-Table_S3-Table_S3_Table_to_show_the_number_of_genes_significantly_altered_by_each_variant_and_the_direction_and_fold_change_of_effect_for_each_gene
Caption: all array test platforms were considered for gene ontology analysis (materials and methods & **Table S3**)  Table to show the number of genes significantly altered by each variant and the direction and fold change of effect for each gene.(0.18 MB XLS)  Click here for additional data file
Genes (5): DISC1 NDEL1 NDE1 PDE4D PDE4B

Column: pone.0004906.s006.xls-Table_S3-Unnamed_6
Genes (506): RBMS1 KDM5C UBIAD1 POLA1 GJB3 PEBP1 ITK PDLIM1 PTGES TSNAXIP1 KIF13A SYCP1 SNRNP40 TADA2A MSL3 PLLP XRCC3 CUTA RMND1 MIA2 ANKZF1 VEGFA TIPE2 ZHX2 IFNA10 LMNB2 TNFSF13B TUBGCP4 INO80 AIRE UTP11 SLC5A1 STRAP VASH1 ARGLU1 RECQL5 RGS12 EEF1E1 SHPK RPL13 FRZB LTBP3 ELF5 NRBP1 CPOX INCENP FAM156A EPHB6 IGF2 DPH2 SSX5 SLC41A3 RELCH ACTL7A TMOD4 CD27 NLGN4Y MLST8 TBXAS1 PITPNM1 PPP1R3C NOX4 RECQL4 CRB1 MET MGAT4B SFRP1 PRAMEF2 RMND5B DYSF CHRNA5 BAG5 ZNF124 WDR82 MARK2 COMMD3 SH2B3 ARHGAP6 ALKBH4 CEP162 CDC34 SNRNP200 LARP1 MANSC1 TIMM8A ZNF652 SCN9A PNPO BGN SLC7A9 DPP4 PTGS1 FZD2 CD33 FOXH1 NEIL3 MYCN FBXL4 ABCA7 SERPING1 TRAF2 HSF4 LIMA1 FARSA PDE8B EIF2S3 RETSAT PRR16 WNT7A SNAPC5 CCDC177 RANBP10 ANXA9 SSTR2 LCT FAM117A KIF2A UCHL1 TMEM59 PNMT FCAR PPP4R2 CD151 SULT1A1 MTPAP ATL1 OTUD3 VPS45 OIP5 RNF112 CLU TCEAL4 SNX12 TFAP2C ZMYM2 MED21 LTB4R HOXD3 IL9R PCDHB14 EFNA5 BAIAP2 ZNF500 EIF1 MN1 RAB11B BLTP2 FKBP8 PSD4 DEGS1 NUDT6 TRIOBP PIGQ G3BP1 NPTN ERP29 ARSG SLC23A1 FOXJ2 TGFBR1 FKBP2 BEX3 GATAD1 PLSCR4 MGLL PI15 TRIM21 FGF10 ERF FYB1 MYOM2 VILL TLL1 CDK6 PPP2R3C COL8A1 PFAS AKR1C1 HBEGF FANCF FARP1 SOX10 TXNL4A MATK DAZ3 GRIA3 CD82 AVIL CRAT ZNF213 LETMD1 LILRA1 SLTM CIP2A PLA2G15 PPP2R2B SMC1A MLF1 MAP3K2 ZRSR2 ZNF839 EPB41 PTGER4 SCHIP1 EID1 CLP1 RARG OXT ASF1B SACM1L RSAD2 SIRT4 FEZ1 RABEPK AKT2 CSPP1 YTHDF1 RHAG CYB5R4 SCRN1 RAPGEF2 RCOR1 NYNRIN CYP39A1 GAB2 SPCS2 ZNF140 HOXD12 CYP2J2 ARSJ PCYOX1L PCGF3 TFAP4 GCGR ALKBH1 POU2F1 KCNN1 CCNO MEX3C AHR RAPSN SUPT3H DENR LRRC20 ZNF266 OGN PKDREJ SERPINI1 MNS1 PAM16 TPM4 BCL2L11 DZIP1 COXFA4 CDK17 SPINK4 GIMAP5 PLSCR2 KLF12 IRX5 UNC50 HLA-DQA1 H2AC8 TADA3 PMEPA1 ASB3 CCNE1 IL18BP SLC12A4 TFAP2B P2RY10 CPD ALX1 PRKG2 FBXL3 AVEN PTPRE TTLL12 DLGAP4 ST14 SCYL1 GREM1 GPR84 NT5M KIR2DL4 TUT4 HOXD9 PGR PRMT1 SUPT20H MTMR11 ACTL7B PAFAH2 SLC10A3 RIF1 APOBEC2 MGST1 GUCY1A1 B3GNT3 KLRC1 COLGALT1 OSGIN1 CAPRIN1 CD93 LPIN1 BANK1 UCK2 B3GALT2 SNAP91 FCER1G GALNT3 CAMK4 CD52 PTCH1 LRP2BP TSPAN32 NAT10 CYB561D2 CLXN GATA1 DYNLL1 USP7 PRSS21 WNT11 TAF5L ERG TUBD1 GID8 HYAL4 H2BC14 SYNRG ATG4B PAH PCDHB13 LARP4B GJA5 GPR176 VPS50 MRPL27 HTR3A FPR1 UBA2 NOTCH4 TACR1 SMN1 MFHAS1 SLC22A2 PRPF39 POU6F1 FOXN3 CHRAC1 MASP1 F5 SLC19A2 CRYBB2 IRAG1 GNL2 EXOG RAB13 FOXF1 CLINT1 TMEM50A CSRP2 ALDH1A3 ST3GAL5 GCNT1 XIAP PSMC1 B4GALT1 LARP6 VCY SCGB1D2 GUF1 ZBTB47 SV2B ATF7IP COPS2 MFAP3L PCDHB2 CREBZF LGALS4 H2BC15 ZIC1 CRTAM RPL31 PMM1 TOLLIP HOXD11 CCDC85B SEC31A GAS7 H4C13 UTP18 SINHCAF WT1 FCMR PHOX2B NGF ALDH1A2 NFKB2 NFATC4 TBCCD1 CLCN1 CD7 SHB GLYR1 PAX2 GGCX BARX2 OVGP1 DKKL1 RBM39 NCAPH2 TMED1 RANGRF SLC17A3 CEP126 ARHGEF6 FYCO1 CRYBG2 TRAPPC2L USP5 IFNB1 DRP2 SGCD SYN2 GALNS KCNK4 IRF8 FABP5 CDIP1 SRSF8 ORMDL2 MAVS RAB6B RAB11FIP3 S100P CACNA1H MEAK7 HSPA2 CD160 ARL15 RARB ARL6IP4 STAP1 FUT2 FBXW4 MYH1 APP FAR2 F3 UBE2L3 ACTL6A OXSR1 ZAP70 EIF1AX BCAN DAG1 LPAR4 NLRP3 PIR PARVA ERBB3 FASTKD2 TUBB3 TTC4 AIF1 SNX17 CA12 FBXO42 ZNF571 ACOT13 SELENON PEPD BLZF1 PDLIM4 NCKAP1L TRIM13 SEPTIN4 CLOCK UQCR11 PDGFA ETV7 BRPF3 CDH5 CHMP1A SH2D1A MAFG PSMC3IP FZD3 DNAJC15 SNF8 LAPTM4B MYOM1 CCR2 PAX8 PEX19 AK2 WFS1 SDCBP2 HOXB8 EEF2K BCR TAPBPL CWC27 TBL3
